Gene lists read by software from the paper's tables and supplementary files (Rummagene). Names were converted to human gene symbols, whatever the organism studied; row order is not kept.

Genes (524): AAAS ABCD1 ABI3 ACD ACP5 ACTB ADA ADA2 ADAM17 ADAR AICDA AIRE AK2 ALPI AP1S3 AP3B1 AP3D1 APOL1 ARHGAP42 ARHGEF1 ARPC1B ATG4A ATM ATP6AP1 B2M BACH2 BCL10 BCL11B BLM BLNK BLOC1S6 BRCA1 BRCA2 BTK C1QA C1QB C1QC C1R C1S C2 C3 C4A C4B C5 C6 C7 C8A C8B C8G C9 CARD11 CARD14 CARD9 CARMIL2 CASP10 CASP8 CCBE1 CD19 CD247 CD27 CD28 CD3D CD3E CD3G CD4 CD40 CD40LG CD46 CD55 CD59 CD70 CD79A CD79B CD81 CD8A CDC42 CDCA7 CDKN1C CEBPE CFB CFD CFH CFHR1 CFHR2 CFHR3 CFHR4 CFHR5 CFI CFP CFTR CHD7 CIB1 CIITA CLCN7 CLPB CNBP COL7A1 COLEC11 COPA CORO1A CR2 CSF2 CSF2RA CSF2RB CSF3R CTC1 CTLA4 CTNNBL1 CTPS1 CTSC CXCR2 CXCR4 CYBA CYBB CYBC1 CYP11A1 CYP17A1 CYP21A2 DBR1 DCLRE1B DCLRE1C DEF6 DIPK2B DKC1 DNAJC21 DNASE1L3 DNASE2 DNMT3B DOCK2 DOCK8 ELANE ELF4 EPCAM EPG5 ERBIN ERCC2 ERCC3 ERCC4 ERCC6L2 EXTL3 F12 FAAP24 FADD FANCF FANCI FANCM FAS FASLG FAT4 FBF1 FBRS FCGR1A FCGR2A FCGR2B FCGR3A FCGR3B FCGRT FCHO1 FCN3 FERMT1 FERMT3 FNIP1 FOXM1 FOXN1 FOXP3 FPR1 FPR2 FPR3 G6PC3 G6PD GAD1 GATA1 GATA2 GFI1 GIMAP5 GIMAP6 GINS1 GTF2H5 GUCY2C HAVCR2 HAX1 HELLS HMOX1 HPS1 HPS4 HPS6 HS3ST6 HSD3B2 HTRA2 HYOU1 ICOS ICOSLG IFIH1 IFNAR1 IFNAR2 IFNG IFNGR1 IFNGR2 IGLL1 IKBKB IKBKG IKZF1 IKZF3 IL10 IL10RA IL10RB IL12B IL12RB1 IL12RB2 IL17A IL17F IL17RA IL17RC IL18 IL18BP IL1RN IL21 IL21R IL22 IL23A IL23R IL2RA IL2RB IL2RG IL31RA IL36RN IL37 IL6 IL6R IL6ST IL7R INO80 IPO8 IRAK1 IRAK4 IRF2BP2 IRF3 IRF4 IRF7 IRF8 IRF9 ISG15 ITCH ITGAM ITGB2 ITK ITPKB IVNS1ABP JAGN1 JAK1 JAK3 KDM6A KMT2A KMT2D KRAS LAMTOR2 LAT LCK LCP2 LIG1 LIG4 LPIN2 LRBA LRRC32 LRRC8A LSM11 LYST LYZ MAGT1 MALT1 MAP1LC3B2 MAP3K14 MAPK8 MASP1 MASP2 MBL2 MC2R MCM10 MCM4 MED13L MEFV MICA MOGS MPEG1 MPI MPO MR1 MRAP MRE11 MRTFA MS4A1 MSH6 MSN MTHFD1 MTPAP MVK MYD88 MYO5B MYOF MYSM1 NBAS NBN NCF1 NCF2 NCF4 NCKAP1L NCOR2 NCSTN NFAT5 NFE2L2 NFKB1 NFKB2 NFKBIA NFKBID NHEJ1 NHP2 NLRC4 NLRP1 NLRP12 NLRP3 NNT NOD2 NOP10 NOS2 NPC1 NR0B1 NR5A1 NRAS NSMCE3 OAS1 ODC1 ORAI1 OSTM1 OTULIN PARN PARP1 PAX1 PDCD1 PEPD PGM3 PIK3CD PIK3CG PIK3R1 PLCG2 PLEKHM1 PLG PMS2 PNP POLA1 POLD1 POLD2 POLE POLE2 POLR3A POLR3C POLR3F POMC POMP POU2AF1 PRF1 PRIM1 PRKCD PRKDC PSEN1 PSENEN PSMA3 PSMB10 PSMB4 PSMB8 PSMB9 PSMG2 PSTPIP1 PTEN PTPN2 PTPN22 PTPRC RAB27A RAC2 RAD50 RAG1 RAG2 RANBP2 RASGRP1 RBCK1 RC3H1 RECQL4 REL RELA RELB RELN RET RFX5 RFXANK RFXAP RGS10 RHOG RHOH RIPK1 RNASEH2A RNASEH2B RNASEH2C RNF168 RNF31 RORC RPSA RTEL1 SAMD3 SAMD9 SAMD9L SAMHD1 SART3 SASH3 SBDS SEC61A1 SEMA3E SERPING1 SGPL1 SH2D1A SH3BP2 SH3KBP1 SKIC2 SKIC3 SLC13A4 SLC29A3 SLC35C1 SLC37A4 SLC39A7 SLC46A1 SLC7A7 SLC9A3 SMARCAL1 SMARCD2 SNX10 SOCS1 SP110 SPI1 SPINK5 SPPL2A SRP54 STAR STAT1 STAT2 STAT3 STAT4 STAT5A STAT5B STIM1 STING1 STK4 STN1 STX11 STXBP2 STXBP3 SYK TAP1 TAP2 TAPBP TBK1 TBX1 TBX19 TBX21 TCF3 TCIRG1 TCN2 TERT TET2 TFRC TGFB1 TGFBR1 TGFBR2 THBD TICAM1 TINF2 TIRAP TLR3 TLR7 TLR8 TMC6 TMC8 TNFAIP3 TNFRSF11A TNFRSF13B TNFRSF13C TNFRSF1A TNFRSF4 TNFRSF9 TNFSF11 TNFSF12 TNFSF13 TNIP1 TOM1 TOP2B TPP2 TRAF3 TRAF3IP2 TREX1 TRIM22 TRNT1 TSPAN14 TTC7A TUBGCP3 TXNRD2 TYK2 UBA1 UNC119 UNC13D UNC93B1 UNG USB1 USP18 VPS13B VPS45 WAS WDR1 WIPF1 WRAP53 XIAP ZAP70 ZBTB24 ZC3HC1 ZFP36 ZNF34 ZNF341 ZNFX1
Column: DataSheet_1.xlsx-panelApp_AI_genes_inhe_pattern-Gene

Genes (1822): A2M AAAS AAK1 AAMP ABCB1 ABCC8 ABCD1 ABCD2 ABHD1 ABHD6 ABI1 ABL1 ABO ACAD9 ACAN ACKR3 ACOT9 ACOX2 ACP5 ACSBG2 ACTN1 ACTN2 ACTN3 ACTN4 ACTR1A ACVR1 ACVR1B ACVR2A ACVR2B ADA ADAD1 ADAMTS12 ADAR ADCY2 ADCY3 ADGRF3 AFDN AFF3 AFP AGBL5 AGER AGT AHCTF1 AHR AHSG AICDA AIFM1 AIM2 AIRE AKAP5 AKAP9 AKT1 ALB ALG10 ALG10B ALK AMBP AMH AMHR2 AMIGO3 AMN AMPH ANGPT1 ANGPT2 ANKFY1 ANKRD2 ANKRD24 ANKRD55 ANP32A ANTXR2 AP3B2 APAF1 APCS APEH APEX1 APOH APP APTX AQP2 ARAP2 ARF6 ARG2 ARHGEF11 ARHGEF12 ARHGEF3 ARNT ASAP1 ASAP2 ASXL2 ATAD2B ATF1 ATF2 ATF3 ATG16L1 ATM ATP11A ATP2B4 ATP6V1E1 ATP8B1 ATP9A ATRAID ATXN2 AXDND1 AXL AZI2 AZU1 B2M B3GNT2 BABAM2 BACH2 BAD BAG4 BAK1 BANK1 BATF3 BAX BCAN BCAR1 BCL10 BCL11B BCL2 BCL2A1 BCL2L1 BCL2L11 BCL3 BCL6 BCLAF1 BICD1 BID BIRC2 BIRC3 BIRC6 BLK BLNK BLTP1 BMPR1A BMPR1B BMPR2 BNC2 BRAF BRD3 BRDT BRINP1 BRWD3 BSG BSN BST1 BTBD1 BTK BTNL2 BTRC BUD13 C10orf62 C10orf67 C1GALT1 C1QA C1QB C1QC C1QTNF6 C1QTNF7 C1R C1S C2 C3 C3AR1 C4A C4B C4BPA C4orf33 C5 C5AR1 C6 C7 C9 CABIN1 CACNA1H CACNA1S CACNA2D2 CAD CADM3 CALR CAMK1 CANX CAPN1 CAPN13 CAPN14 CAPN2 CAPSL CAPZB CARD10 CARD11 CARD9 CASP1 CASP10 CASP2 CASP3 CASP5 CASP8 CASP9 CASR CAT CAV1 CAVIN1 CBL CBLB CBLN2 CC2D2A CCDC121 CCDC171 CCDC6 CCDC69 CCHCR1 CCL1 CCL11 CCL13 CCL19 CCL2 CCL21 CCL24 CCL25 CCL26 CCL3 CCL3L3 CCL4 CCL5 CCL7 CCND1 CCNK CCNT1 CCNT2 CCNY CCR1 CCR10 CCR2 CCR3 CCR4 CCR5 CCR6 CCR7 CCR8 CCR9 CCRL2 CD14 CD180 CD19 CD1A CD1B CD1C CD1D CD209 CD22 CD226 CD244 CD247 CD27 CD274 CD28 CD2AP CD300A CD36 CD38 CD3D CD3E CD4 CD40 CD40LG CD44 CD46 CD48 CD5 CD55 CD58 CD59 CD6 CD69 CD70 CD74 CD79A CD79B CD80 CD81 CD83 CD84 CD86 CD8A CD8B CD99 CDC14A CDC14B CDC42 CDH1 CDH5 CDK2 CDK4 CDK6 CDK9 CDKAL1 CDKN1B CDKN2A CDKN2B CEBPB CELA2A CENPA CENPC CENPO CENPW CEP131 CEP43 CEP72 CERS6 CFAP20DC CFB CFD CFH CFI CFL1 CFLAR CGA CGREF1 CHI3L1 CHL1 CHRNA1 CHUK CIB4 CIITA CIMIP2C CISH CLCF1 CLCNKA CLDN1 CLDN19 CLDN5 CLEC16A CLEC4C CLEC7A CLIP4 CLN3 CNOT4 CNTF CNTFR CNTLN COBL COG6 COL11A2 COL12A1 COL16A1 COL1A1 COL25A1 COL2A1 COL4A3 COL4A4 COL4A5 COL4A6 COL5A3 COL6A1 COL6A2 COPA COPG1 COPS6 COX7B CP CPEB2 CPEB4 CPNE8 CR1 CR2 CRADD CREB1 CREBBP CREM CRK CRKL CRLF2 CRP CSE1L CSF1 CSF1R CSF2 CSF2RA CSF2RB CSF3 CSF3R CSK CSMD1 CSN2 CST5 CSTB CTF1 CTLA4 CTNNA1 CTNNB1 CTNND1 CTSH CTSK CTTN CUBN CUEDC1 CX3CL1 CX3CR1 CXCL1 CXCL10 CXCL11 CXCL12 CXCL13 CXCL14 CXCL16 CXCL2 CXCL3 CXCL5 CXCL8 CXCL9 CXCR1 CXCR2 CXCR3 CXCR4 CXCR5 CXCR6 CYBA CYBB CYCS CYLD CYP11A1 CYP11B1 CYP17A1 CYP19A1 CYP21A2 CYP27B1 DAAM1 DAAM2 DAB1 DAB2 DAPP1 DAXX DCAF6 DCLK1 DCLRE1C DDIT3 DDIT4L DDOST DDR1 DDX6 DEF6 DEFA1 DEFB4A DEMA1 DENND1B DFFA DFFB DGKB DHRS1 DHX15 DHX58 DIAPH1 DIDO1 DIO2 DIO3 DIS3L DLD DLK1 DMRTA1 DNAJA1 DNAJB14 DNAJC21 DNAJC27 DNAJC5G DNASE1L3 DNM1L DNM2 DNMT1 DNMT3A DNTT DNTTIP1 DOCK1 DOK1 DPP6 DPY30 DPYSL5 DRC1 DSPP DTD1 DTNB DTX1 DUSP1 DYRK3 EBF1 ECSIT EDA EDA2R EDAR EDEM1 EEF2K EFCAB6 EFR3B EGF EGFR EGR1 EHD1 EHD3 EIF2AK2 EIF2B4 EIF2S1 EIF3C EIF4E EIF4EBP1 ELF1 ELK1 ELMO1 EMC2 EMCN EMILIN1 EMILIN2 EMX1 EMX2 EN1 ENDOG ENO1 ENO2 ENO3 ENTR1 EP300 EPAS1 EPB41L4B EPHA3 EPHB2 EPHX2 EPN1 EPO EPOR EPS15 ERAP1 ERAP2 ERBB2 ERBB3 ESR1 ESR2 ESRRA ESYT3 ETS1 EVI5 EXOC3 EXOSC1 EZR F11 F11R F12 F2 F2R F8 FADD FADS1 FAM107A FAM167A FAM228A FAM228B FAM3D FANCD2 FAP FAS FASLG FBXL19 FBXL5 FCER1A FCER1G FCER2 FCGR1A FCGR2A FCGR2B FCGR2C FCGR3B FER FGA FGB FGD4 FGF10 FGF7 FGFBP1 FGFBP2 FGG FGR FIP1L1 FKBP1B FLG FLNB FLT1 FLT3 FLT3LG FLT4 FN1 FNDC4 FOCAD FOS FOSL2 FOXD3 FOXE1 FOXG1 FOXI1 FOXN1 FOXO1 FOXO3 FOXP3 FRK FRMD4B FSD2 FTL FUT2 FUT8 FYB1 FYN GAB1 GAB2 GAD2 GADD45B GADD45G GAK GALC GALNT14 GAREM2 GAS6 GATA2 GATA3 GATA4 GC GCKR GH1 GHR GIMAP6 GIPC1 GJB2 GLIS3 GLRA1 GLRB GMPPB GNA12 GNA13 GNAQ GOLGA6C GOLGA6D GOLGA6L10 GOLGA6L9 GOLGA8A GOLGA8B GPC5 GPN1 GPR35 GPR65 GPSM2 GRAP2 GRB2 GRID1 GRIN2D GSDMB GSK3B GSN GSTA4 GTF2I GTF3C2 GYPA GZMA GZMB H2AZ1 HABP2 HABP4 HACD4 HACE1 HADHA HADHB HAMP HAPLN1 HAPLN2 HAPLN3 HAS2 HAVCR1 HAVCR2 HBEGF HCFC1 HCK HCST HDAC1 HDAC9 HDLBP HERC4 HES1 HEXIM1 HEY1 HGF HGS HIC2 HIF1A HIP1 HIP1R HLA-A HLA-B HLA-C HLA-DOA HLA-DOB HLA-DPA1 HLA-DPB1 HLA-DQA1 HLA-DQA2 HLA-DQB1 HLA-DQB2 HLA-DQB3 HLA-DRA HLA-DRB1 HLA-DRB5 HLA-E HLX HMCN1 HMGA1 HMGB1 HMGB2 HMGCR HMGN1 HMMR HMOX1 HNF4A HNRNPK HNRNPLL HOGA1 HOMER2 HOMER3 HORMAD2 HOXA10 HP HPGDS HPS1 HPX HRAS HRG HRNR HSD3B2 HSPA6 HSPA8 HSPB2 HTATIP2 HTRA3 HUNK HYAL1 HYAL2 HYAL3 HYAL4 ICAM1 ICAM3 ICOS ICOSLG IDO1 IDO2 IFI16 IFI35 IFIH1 IFIT1 IFIT2 IFIT3 IFITM1 IFNA1 IFNA10 IFNA13 IFNA14 IFNA16 IFNA17 IFNA2 IFNA21 IFNA4 IFNA5 IFNA6 IFNA7 IFNA8 IFNAR1 IFNAR2 IFNB1 IFNE IFNG IFNGR1 IFNGR2 IFNK IFNL1 IFNLR1 IFNW1 IFT172 IGF1 IGFBP7 IGLL1 IKBKB IKBKE IKBKG IKZF1 IKZF3 IKZF4 IL10 IL10RA IL10RB IL11 IL11RA IL12A IL12B IL12RB1 IL12RB2 IL13 IL13RA1 IL13RA2 IL15 IL15RA IL17A IL17B IL17F IL17RA IL17RB IL17RC IL17REL IL18 IL18R1 IL18RAP IL19 IL1A IL1B IL1R1 IL1R2 IL1RAP IL1RN IL2 IL20 IL20RA IL20RB IL21 IL21R IL22 IL22RA1 IL22RA2 IL23A IL23R IL24 IL25 IL26 IL27 IL27RA IL2RA IL2RB IL2RG IL3 IL32 IL33R IL36R IL3RA IL4 IL4R IL5 IL5RA IL6 IL6R IL6ST IL7 IL7R IL9 IL9R IMPG2 INAVA INPP5D INPP5E INS INSL4 INSL6 INSR INSRR IQGAP1 IQGAP3 IRAK1 IRAK2 IRAK3 IRAK4 IRF1 IRF3 IRF4 IRF5 IRF7 IRF8 IRF9 IRGM IRS1 ISG15 ITGA2 ITGA3 ITGA4 ITGA5 ITGAD ITGAE ITGAL ITGAM ITGAX ITGB1 ITGB2 ITIH1 ITIH2 ITIH3 ITIH4 ITIH5 ITK ITLN1 ITPR1 ITSN1 ITSN2 IWS1 JAK1 JAK2 JAK3 JAM2 JAM3 JARID2 JMJD6 JUN JUNB JUND KCNB2 KCNJ10 KCNJ18 KCNK3 KCNK9 KCTD6 KDR KHK KHSRP KIF1B KIF21A KIF21B KIF3C KIF5A KIR2DL1 KIR2DL3 KIT KITLG KLHL29 KLHL9 KLKB1 KLLN KLRB1 KLRC1 KLRC2 KLRC3 KLRD1 KLRK1 KMT2D KPNA7 KRAS KRTCAP3 LAIR1 LAMB1 LAMB3 LAMC2 LAMTOR3 LAT LAT2 LAYN LBH LBP LCE3A LCE3D LCK LCLAT1 LCP2 LDLR LDLRAP1 LEKR1 LEP LEPR LIF LIFR LILRB1 LILRB4 LMO4 LMO7 LMOD1 LMOD2 LMOD3 LNPK LPAR3 LPIN2 LPP LRP1 LRP2 LRRC18 LRRFIP2 LRRK2 LSM1 LSP1 LTA LTA4H LTB LTBP1 LTBP3 LTBR LTF LTK LY75 LY9 LY96 LYN LYST LYVE1 M6PR MACIR MADD MAF MAFB MAGEH1 MAGI1 MALT1 MAMDC2 MAML1 MAP2K1 MAP2K2 MAP2K3 MAP2K4 MAP2K5 MAP2K6 MAP2K7 MAP3K1 MAP3K14 MAP3K2 MAP3K3 MAP3K4 MAP3K5 MAP3K6 MAP3K7 MAP3K8 MAP4K1 MAP4K2 MAP4K3 MAP4K4 MAPK1 MAPK10 MAPK11 MAPK12 MAPK13 MAPK14 MAPK3 MAPK7 MAPK8 MAPK9 MAPKAPK2 MAPKAPK5 MAPRE3 MASP1 MASP2 MAVS MAX MBL2 MC2R MCM8 MDM2 MED14 MEF2D MEFV MEMO1 MERTK MET METTL1 MICA MICAL2 MICB MID1IP1 MIF MINK1 MITF MKX MLLT3 MMEL1 MMP1 MMP12 MMP13 MMP14 MMP2 MMP3 MMP8 MMP9 MMS19 MPHOSPH9 MPL MPO MPV17 MRAP MRC1 MRPL21 MRPL33 MRPL37 MS4A2 MSH5 MST1 MST1R MT2A MTAP MTM1 MTMR3 MTOR MTTP MUC1 MUC5B MVK MX1 MYC MYD88 MYL2 MYL6 MYLK MYO1E MYO6 MYO9B NAA25 NAALADL2 NAIP NAP1L1 NCAN NCF1 NCF2 NCF4 NCK1 NCKAP1L NCKAP5 NCOA1 NCOA4 NCR1 NCR2 NCR3 NECTIN2 NEGR1 NELL1 NF2 NFAT5 NFATC1 NFATC2 NFATC2IP NFATC3 NFATC4 NFIA NFKB1 NFKB2 NFKBIA NFKBIB NGF NGFR NIPAL2 NKX2-1 NKX2-3 NKX2-5 NLRC4 NLRC5 NLRP1 NLRP11 NLRP12 NLRP3 NLRP5 NLRP7 NLRX1 NME1 NMI NOD1 NOD2 NOLC1 NOS2 NOTCH1 NOTCH2 NOTCH3 NOTCH4 NOX1 NPHS1 NR0B1 NR1I2 NR2F6 NR3C1 NR4A1 NR5A1 NRAS NRBP1 NRBP2 NRG1 NRP1 NTF3 NTNG2 NTRK1 NUMA1 NUMB NUP155 NUP93 NUPR1 OAS1 OAS2 ODAD2 OGT OLIG3 OR4A15 ORAI1 ORMDL3 OSCAR OSM OSMR OST4 OTOF OTUD3 PABPC1 PABPC4 PADI4 PAG1 PAH PAK1 PAK2 PARP1 PATL1 PAX5 PAX8 PCARE PCM1 PDE6C PDGFRA PDGFRB PDHB PDIA3 PDK1 PDLIM5 PDLIM7 PDPK1 PDZD8 PDZRN4 PECAM1 PELI1 PELI2 PELI3 PF4 PFKL PFKM PFN4 PGAM1 PGAM4 PGCKA1 PGK1 PGM1 PHF2 PHRF1 PHTF1 PIAS1 PIK3AP1 PIK3C2A PIK3CA PIK3CB PIK3CD PIK3CG PIM1 PIM3 PIN1 PIP4K2C PIP5K1A PIP5K1C PKDCC PKN2 PKP2 PLA2G2E PLA2G6 PLAT PLAU PLB1 PLCB2 PLCG1 PLCG2 PLCH2 PLCL1 PLCL2 PLEK PLEKHA7 PLG PLTP PNMT POGLUT1 POMC PON1 PON2 POTEA POU2F1 POU2F2 POU3F1 PPARA PPARG PPBP PPIB PPM1G PPP1CB PPP2CA PPP3CA PPP3CB PPP3CC PPP3R1 PPP3R2 PRDM1 PRDX3 PRDX5 PREB PREX1 PRF1 PRKAR1A PRKCA PRKCB PRKCD PRKCE PRKCQ PRKCZ PRKDC PRKG1 PRL PRLR PRM3 PROM1 PROS1 PRPF38A PRR30 PRRC2C PRSS53 PRTN3 PRXL2B PSAP PSMA6 PSMB5 PSMB6 PSMB8 PSMB9 PSMD9 PSMG1 PSTPIP1 PTBP3 PTEN PTGER4 PTGS1 PTGS2 PTH PTK2 PTK2B PTPN1 PTPN11 PTPN2 PTPN22 PTPN3 PTPN6 PTPN7 PTPRC PTPRG PTPRH PTPRK PTPRM PTPRN2 PTPRO PTRHD1 PTTG1 PTX3 PUS10 PXK PXN PYCARD QKI R3HDM1 RAB10 RAB27A RAB34 RAB38 RAB5A RAB7A RAC1 RAC2 RAC3 RACK1 RAD51B RAET1L RAF1 RAG1 RAG2 RALBP1 RAP1GAP RAPGEF1 RAPGEF5 RARA RASA1 RASGRP1 RASGRP3 RASIP1 RASSF5 RB1 RBKS RBM17 RBP1 RBPJ RC3H1 REDIC1 REL RELA RELB RELN RELT RERE REST RET RFK RFX1 RFX5 RFXANK RFXAP RGS1 RHCE RHOA RHOH RIGI RIOX2 RIPK1 RIPK2 RMI2 RNASE2 RNASEL RNASET2 RNF114 RNF123 RNF186 RNLS ROCK1 ROCK2 RORA RORC RPL10A RPL5 RPL7A RPP14 RPS17 RPS26 RPS6KA1 RPS6KA4 RPS6KB1 RTEL1 RTL1 RUNX1 RUNX3 RXRA SALL3 SAP130 SART3 SATB2 SCAMP3 SCARB1 SCGB3A2 SCHIP1 SDC4 SDHB SDHD SEC16A SELE SELENOI SELPLG SERINC3 SERPINA1 SERPINA3 SERPINB9 SERPIND1 SERPINE1 SERPING1 SET SF3B6 SGCD SGF29 SH2B1 SH2B3 SH2D1A SH2D1B SH3BP2 SH3BP4 SH3GL2 SH3KBP1 SHB SHBG SHC1 SIAE SIGLEC1 SIGLEC7 SIKE1 SIPA1 SIRPA SIVA1 SLAMF1 SLAMF6 SLAMF7 SLC11A1 SLC15A4 SLC19A2 SLC1A7 SLC22A4 SLC22A5 SLC25A36 SLC26A2 SLC26A3 SLC26A4 SLC2A1 SLC2A13 SLC2A4RG SLC30A3 SLC30A6 SLC35F6 SLC4A1 SLC4A1AP SLC5A1 SLC5A5 SLC5A6 SLC7A6 SLC9A4 SLC9A8 SLFN5 SLK SMAD2 SMAD3 SMAD4 SMAD7 SMARCA4 SMARCAD1 SMOC2 SMPD4 SMURF1 SNAI1 SNAP91 SNAPC4 SNX14 SNX17 SNX3 SNX9 SOCS1 SOCS2 SOCS3 SOCS6 SOD2 SORBS1 SOS1 SP1 SP140 SP2 SP3 SPAST SPATA2 SPATA31H1 SPDYA SPI1 SPIB SPINK5 SPINT4 SPN SPP1 SPRED2 SPTBN2 SRC SRD5A2 SRF SRGN STAB2 STAM STAR STAT1 STAT2 STAT3 STAT4 STAT5A STAT5B STAT6 STMN3 STON2 STX11 STX17 SUGP1 SULT1A1 SULT1A2 SUMF1 SUPT7L SUV39H1 SYK SYNJ1 SYT10 TAB1 TAB2 TAB3 TAF11 TAGAP TANK TAP1 TAP2 TAPBP TBK1 TBKBP1 TBP TBX1 TBX21 TCF23 TCF7 TDP2 TEK TF TFG TFRC TG TGFA TGFB1 TGFB2 TGFB3 TGFBR1 TGFBR2 TH THADA THBS1 THEMIS THY1 TICAM1 TICAM2 TIFA TIMP1 TIMP2 TIMP3 TIRAP TLR1 TLR10 TLR2 TLR3 TLR4 TLR5 TLR6 TLR7 TLR8 TLR9 TMC2 TMEM131 TMEM135 TMEM214 TMEM74B TMOD1 TMOD2 TMOD3 TMOD4 TNF TNFAIP2 TNFAIP3 TNFAIP6 TNFRSF11A TNFRSF11B TNFRSF12A TNFRSF13B TNFRSF13C TNFRSF14 TNFRSF17 TNFRSF18 TNFRSF19 TNFRSF1A TNFRSF1B TNFRSF21 TNFRSF25 TNFRSF4 TNFRSF6B TNFRSF8 TNFRSF9 TNFSF10 TNFSF11 TNFSF12 TNFSF13 TNFSF13B TNFSF14 TNFSF15 TNFSF18 TNFSF4 TNFSF8 TNFSF9 TNIP1 TNIP2 TNP2 TNPO1 TNPO3 TNXB TOB1 TOGARAM2 TOLLIP TP53 TP53I3 TP53TG3 TPH1 TPH2 TPM1 TPM2 TPM3 TPM4 TPO TPPP TPR TRA TRADD TRAF1 TRAF2 TRAF3 TRAF3IP2 TRAF5 TRAF6 TRAFD1 TRAK1 TRAM1 TRAM2 TRAT1 TRB TRDN TREM1 TREM2 TREX1 TRHDE TRIM24 TRIM25 TRIM33 TRIM54 TRMT61B TRPM7 TSBP1 TSC1 TSG101 TSHR TSLIG3A TSLIG3B TSLP TSPAN7 TTC27 TTF1 TTN TTR TULP4 TWIST1 TWSG1 TXN TYK2 TYR TYRO3 TYROBP UBA7 UBASH3A UBE2D1 UBE2E3 UBE2L3 UBE2N UBE2V1 UBTD1 UBXN2A UCN ULBP3 UNC13D UNC5C UNG USF1 USF2 USP12 USP6NL USP9X UTS2 VAMP3 VASP VAV1 VAV2 VCAM1 VCAN VCL VDR VEGFA VEGFB VEGFC VEGFD VRK1 VWF WAS WASL WDCP WDFY4 WDR43 WDR7 WFDC10B WFDC11 WFDC13 WFDC3 WHAMM WNT1 WNT10A WNT10B WNT11 WNT16 WNT2 WNT2B WNT3 WNT3A WNT4 WNT5A WNT5B WNT6 WNT7A WNT7B WNT8A WNT8B WNT9A WNT9B XBP1 XCR1 XDH XPO1 YARS2 YDJC YES1 YIPF4 YPEL5 ZAP70 ZBED11 ZBP1 ZBTB46 ZDHHC16 ZFAT ZFHX3 ZFP36L1 ZFP90 ZGPAT ZIC1 ZMIZ1 ZNF365 ZNF433 ZNF512 ZNF513 ZNF611 ZNF668 ZPBP2 ZZEF1
Column: DataSheet_1.xlsx-Curated_AI_genes-Gene

Genes (11): ALPI COL7A1 ERCC6L2 GIMAP5 GIMAP6 IL21 MICA SP110 SPINK5 TFRC VPS13B
Column: Table_6.pdf-1-NHEJ1

Genes (9): CD19 CORO1A DCLRE1C FANCM IRF8 LAT RAB27A SPPL2A THBD
Column: Table_6.pdf-2-Unnamed_1

Paper: PMC10982488
